Paper: PMC8405693
Gene lists read by software from the paper's tables and supplementary files (Rummagene). Names were converted to human gene symbols, whatever the organism studied; row order is not kept.

Column: 41598_2021_Article_96995.nxml--Downregulated_in_DM
Caption: 5 DM age- and BMI-matched female patients with obesity. RNA sequencing of VAT identified 37**2**  Top 20 differentially regulated genes identified by RNA sequencing analysis of human obese VAT comparing DM with NDM patients. Significance represented as negative log (base 10) of p-valueGene symbolFDCSPMIR34ACR2TNFRSF13CMS4A1PAX5BLKFCRLACD19FCRL1CA3CXCL13CD79AWIF1FAM129CFCRL3CNR2ADAMDEC1FCRL2MKRN7P
Genes (19): CHIT1 SLC2A5 MMP7 MMP8 ATF3 CCL18 RPS4Y1 ESM1 SPP1 PHACTR3 LBP CXCL10 IL1RN CH25H ETNPPL TULP2 RNF128 LIPN TDRD9

Column: 41598_2021_Article_96995.nxml--Unnamed_5
Genes (18): CA3 CXCL13 ADAMDEC1 FCRL2 PAX5 TNFRSF13C FCRL3 CNR2 WIF1 FCRL1 NIBAN3 MS4A1 FDCSP FCRLA CD19 CR2 BLK CD79A

Column: 41598_2021_96995_MOESM1_ESM.xlsx-SupplementaryTable_S1-Supplementary_Table_S1_Protein_identifications_and_statistical_analyses
Caption: defined as being quantified in at least 4 samples in each group (Supplementary Tables **S1**)  Supplementary Table S1
Genes (1826): CTNNB1 WFS1 COL1A2 C5 VBP1 APCS CYB5R1 RPL27A SCARB2 PDLIM2 TAX1BP3 CBX1 NHERF1 RPS28 PON2 PLIN4 PPP1R12A IL18 CAV1 GNG12 GSTP1 EIF5 HBB OXSR1 CAP2 POFUT1 TARDBP CP COL18A1 DIABLO CBX3 RHOA DUSP3 CPM AGL CDC42 TPD52L2 BAG3 HRG HSPB6 CRYZ MFAP5 APOC3 ATP5MF PPP2CA ROCK2 FKBP4 HACL2 MRC1 PTER SFPQ NAGK GOT1 COL6A2 ALDOA CFI DPP4 APRT TSNAX DAB2 PGM2 DAG1 ITLN1 PYGL LIMA1 VAMP3 SORBS1 LUM TCEAL3 ACADS ARHGDIA AP1M1 TRIM28 CTSZ TUBB6 KPNB1 SAA1 BLVRA AK3 CTSD NAMPT F2 ERO1A TUBB GNS MOB4 HSD17B4 PRDX6 HSD17B11 SUOX PSMD8 YWHAQ NUP62 DDX6 DENR UBE2I LMOD1 PZP AKR7A2 VCP ERLIN2 RNH1 SEPHS1 SLC4A1 MT-CO1 HNRNPAB TPI1 PRKACA S100B CETN2 CCT7 KLKB1 PPP1R1A RBP4 LHPP COL6A1 VPS4B EIF4E2 ACSF2 ATP5F1A DNAJC8 HMGB2 EHD1 RPL32 TAGLN2 NDUFA9 PPP3CA ANXA8 CD300LG MTPN HCLS1 GALM AGFG1 GSTM5 PSMB10 UGDH DBI FKBP2 RNASE1 NDRG2 HSPA4 ABCA4 ORM1 HADHA MCFD2 ACLY PDIA4 KGD4 RAD23B ACADVL ECI1 NME3 PRDX3 RIDA MYDGF PSMC4 S100A8 PFN1 ATP2B4 C1QC BDH2 TOM1L2 ACO1 ACOT9 PGRMC2 RPL38 SERBP1 GDI1 ITGB1 RTRAF TALDO1 DSP MRPL12 RPN1 RPL19 CAMK2D AKR1C3 FDPS UROD IMPDH2 LMNB1 COPS7B RPS8 PDHB AOX1 HEXA ITGA6 PSMC5 NUDC EPB41 UCHL3 TSTD1 COPB1 SLC27A1 RAB6A RNF40 PRDX4 RPL18 ENDOD1 RPS21 CA1 GPT HEXB CDH13 DERL1 NPM1 TTC38 H1-4 PGLS TPM2 COL1A1 SERPINB9 PSMD5 TBCB ACAT2 PSMB7 NDUFA2 SNRPF LRRN4 SNRNP200 DPP3 ADRM1 CSAD ATP5ME VCL PPP2R1A RRBP1 SRSF2 ACAP2 DNASE2 CA3 PSMD2 NUBP2 LNPEP CS GSTZ1 DLST CCDC50 DCN ARIH1 GNAI1 MCL1 LCN2 DSTN SERPINA1 PRKAR2B CORO1C CNPY2 LSM4 PCNP RRAS2 EIF4B PPA1 VAPB CSTB LRG1 FSCN1 HDGFL2 KRT1 AKR1C1 IARS1 ALAD SEC22B MAOB MYOF ACAA1 TCP1 AKR1C2 PEBP1 CD74 RPLP2 ESAM SCP2 EEF1D AK4 BST1 CMA1 LAMTOR3 PKLR DPYSL3 VPS13C PIR STX7 SPTB PAPSS2 MYL6 C1orf198 ATRN TAGLN FAH NNT PUDP FBLN2 DCTN1 THBS1 PPL CAPN1 FASN PRKAR2A CKMT1A RPS20 KANK2 HNRNPDL PHYHD1 A2M CCT5 NOL3 SNAPIN SERPING1 LYZ HDLBP LYPLA2 MGARP RAP1A LRRFIP1 COPS6 ABRACL PA2G4 HSPB1 RUVBL2 SNU13 DPYD UBE2V2 HMBS PEX19 CPN2 EIF3I CD9 COASY HSPE1 ADIRF CKB RMDN1 TWF2 AIFM1 DDB1 GUK1 PDGFRB RETSAT AIMP1 AAMDC LGMN HSD17B12 S100A6 RPL15 FN3KRP NONO PSMB4 ADD1 PSMB6 ARL1 OLA1 CPNE1 CMPK1 AP3B1 SPR COPE AHSG FGF1 APOE FTH1 ALDH1A3 MYO16 SF3A1 TRIP10 ASPH KRT19 UGGT1 PLIN1 SSB ACYP1 PGD MMAB HNRNPA0 RAP1B EIF3M SF1 RPS11 FABP5 TTR HSPA12B ANP32A GBE1 YWHAB MAT2A DNAJB11 GSS HLA-A MAPK1 TACC1 ATOX1 CTSG BCAP31 EIF3G MAVS RAB21 UFM1 CD5L LRPPRC TTC1 LIMS1 CD34 SLC25A24 STK10 APOA1 RANBP1 APPL1 RAB18 ATP1B3 SKP1 GYG2 TMPO ADSL ALDH3A2 SF3B1 CYCS UBAC1 CYRIB NDUFB8 AMBP PALM PCCB SPARCL1 EIF4H NUDT21 CRYZL1 PFKM SAMHD1 TKFC RDH5 ATP5PD SOD2 TOM1 COL15A1 ECHDC3 PPT1 TSC22D1 SNRPD2 CYGB SH3GLB1 SMS CRIP2 EIF3F DYNC1LI2 ARPC3 PSMF1 PHYKPL DDAH1 TMOD3 LCAT EFHD2 KLC1 C3 COPS2 GLRX3 DBN1 NUP133 CDC42EP1 PLS3 PTP4A2 PDCD6 AIFM2 HLA-DRA VKORC1L1 CNDP2 RAD23A LSM3 CFD IGFALS SNTB2 COL14A1 UBA5 HSP90AA1 MMRN2 GUSB CANX HNRNPH3 CAT GANAB PNP SAFB2 CARHSP1 APOB PDHA1 FAM184B VPS25 UBA2 PLEC PCNA KHDRBS1 MTCH2 APOH ACTG1 NHLRC2 CACYBP PRDX1 BLMH GSTO1 TGFB1I1 RPL27 NFKB1 DES VDAC2 RPL11 YWHAH STMN1 ITIH3 UBA3 AOC3 IAH1 SNX2 AFM RAP1GDS1 MYL9 LAMB2 NUCLEOLIN PPP1R14A CD109 LONP1 STAT3 APOA2 RUVBL1 BID ARHGAP1 CISD2 HMGN4 FBXO7 COMMD9 PXN EPRS1 SDHB RTCB LYPLA1 RARS1 NPEPPS HSPG2 TMOD2 A1BG CCT4 HBD LAMP2 SEC13 CSTA H1-0 CCT3 ALOX15 HNRNPUL2 CCT2 ECHS1 CLU SERPINB1 RPRD1B NPC2 PC DMD SELENOP GNAS SQOR SERPINH1 CFHR2 ATL3 DCTN6 ERH H1-5 SPAG9 NDUFB4 NAXE MTX2 RPS18 ACACA EIF4G1 TOMM7 CNOT12 NUMA1 ACTR1A OPTN GLRX5 HSPA8 EEA1 RPL7 DAD1 ASL MRAS GPD1L RPL36 CNRIP1 HBG2 MATR3 BKGD EIF3D CDIPT PGM3 IPO5 PDHX RTN4 ROCK1 ATP5PF HEPACAM UBA6 LACTB2 GC HNRNPF NARS1 COX6C UQCRC1 FOLR2 BBS9 HLA-DRB1 APOD ASPN SLC27A3 EML4 NDUFS3 CIT RAB5B GET3 GNG2 COX4I1 NDUFB9 SYNPO2 VIM ABHD14B MFAP4 PCYT2 YBX1 TMEM43 AIP PLCD1 CORO1B LANCL2 CFL1 FGG MIF ICAM1 PRXL2A PSAP YARS1 PAWR GRHPR NDRG1 UBA1 PMM2 PSMB5 APMAP ANG ARPC5 LGALS3BP WDR1 POSTN EMD SIRT5 HMGN2 SEC31A GMPS PKM SPTBN1 ZYX SORD EIF3B ANXA5 IFI30 BOLA2 ACTB PALMD RPS15 LIMS2 PHB1 BROX EIF3E GAPDH TP53I3 KARS1 USP9X FKBP1A PYGB LGALS1 KRT7 TJP2 ASAH1 WBP2 CD59 NT5DC1 CALD1 PHPT1 SUMO1 PLG FCGRT CD163 ALDH1B1 CTNND1 RBX1 MYADM RBP1 RRAS PSMD7 CA2 USO1 FAM114A1 SCPEP1 CTNNA1 KNG1 APOA4 LIPE EEF2 UBXN6 CAPG HSPA9 EHD4 CLTC GFUS ITPR1 EPS15 CDC37 MCAM TMEM205 DECR1 ATP6V1G1 CHMP4B MT-ATP6 RTN3 KHSRP COMT FTO CAPZA1 CLPP DYNLT1 VPS29 BCAM ACTR10 COPA TNPO1 KIF20B KRT18 AK2 RANBP2 VWA5A C4BPA INF2 TPT1 MT-CO2 TUBB8 TMBIM1 RPS2 PFDN2 MGST3 AKR1A1 ANK1 IGFBP7 RHOG AP2A2 MYH11 CD99 GAS1 SUCLG1 HS1BP3 PHGDH UBE2V1 APOC2 PSME4 NT5E OGN FABP4 CLIC5 OSBPL1A RACK1 PSMD4 TPP1 XRCC6 SF3B4 XPOT KATNAL2 SRRM2 SYNE2 C4B VCAN GDI2 BZW1 CAND1 NAPA ANXA4 CFHR1 HNRNPD C1QBP SERPINC1 RPL9 OPA1 ISOC1 MPDU1 PPIA GRB2 COTL1 PSMD10 ANXA1 EEF1G SUB1 CAV2 DCTN4 UQCR11 KRT8 HINT2 SEC61B PRDX2 VTI1B NSFL1C ISYNA1 ATP5PO PSMA2 ACY1 APOL1 LRRC57 ACO2 TIMM13 TMEM198 CAPRIN1 NDUFA10 ELOB QPRT MAPRE1 PSMD13 RPL29 SCFD1 TRIOBP COPZ1 MCTS1 CNP NFU1 CLCC1 ORM2 CSRP2 EPN1 COPB2 ABI3BP ARHGDIB DARS1 TPM1 ITGA7 RPS29 CKAP4 GBP1 VASP PPP1CB MARCKS EPS15L1 PGRMC1 TXNDC5 ADD3 MAOA CAVIN1 PRKCSH BLVRB PSMA6 DPYSL2 F12 EML1 FERMT3 PITPNB H6PD ETFDH UBA7 GCLM MTURN EZR GSTK1 C1S TOMM70 LARS1 ETF1 CD248 GIT2 CLIC2 HNRNPH2 IDH3A S100A1 HPX HSPA2 DNAJA2 NID1 ARPC4 ILF3 RPS12 FH SNX1 GPS1 ATP6V1H GSTM1 EPHX2 NQO1 HNRNPL HBG1 AEBP1 TJP1 SPCS2 G3BP1 TUBAL3 RPL22 HMCN1 HMOX1 CAVIN2 WARS1 SERPINA3 PDAP1 PEA15 SNX5 HAGH VAMP2 TXNRD1 COL6A3 SLC25A5 CTSB GGCT MACROH2A1 ALOX5AP MARCKSL1 PAFAH1B2 FLNC HIBADH IDH1 PGM5 DNM2 FAM107B GLUL UBE2M EIF3L NAXD PCCA UQCRH TAF15 ACADM MAPT RAB5C ASPA S100A11 KRT5 PALLD ACAA2 CAMK1 F11R MCCC2 ACTN1 ABHD5 PPP1CA SRP14 SRSF3 CRK VTN RAB8B HNRNPR SLC16A1 GORASP2 TXNL1 SLC25A4 CORO7 PICALM CISD1 C4A GLIPR2 OCIAD1 FKBP3 KPNA4 UBQLN2 PPP3CB LRRC47 MAP4 CAPZB MESD PGAM1 ME2 SCRN1 CPSF6 RTN1 CLINT1 SDCBP GART CTCF TTN COL4A2 ATP6V1B2 PFN2 CLMN LDHA ETFA PSMB9 SAE1 PPP1R7 ETFB NAP1L4 SYPL1 ARPC2 H1-3 S100A13 CBR3 COX17 SOD1 GOT2 ACYP2 SPARC TUBA4A HEBP1 CLTA ACTR1B EFEMP1 GSN AKAP1 PSME2 ERP29 ANXA8L1 RPS9 FUS TF CTSC FIS1 PRDX5 GCLC UFD1 MTDH SNCG PAFAH1B3 EIF4E ADH1C PDCD4 HUWE1 TYMP SQSTM1 CTSA AP1G1 MAPK1IP1L ME1 PLEKHO2 HSPA5 PTPN23 PMPCA MYH10 LAMC1 NDUFB11 RDX LSM5 TRIM25 P4HB DTD1 GMPPA ANXA7 RPS3A GYPA TMED5 LSM7 CDC23 PDCD5 SNX6 PPIL1 CCAR2 XRCC5 MXRA7 NUDCD2 LYVE1 STAT1 PALM2AKAP2 OSTC ALDH2 LAP3 FAU ALDH4A1 NIT1 CZIB DCPS COX6B1 HK1 CMBL PTPA PRTN3 ATP5F1D LMNB2 PLPBP DPP7 MPST PML LAMA4 ETHE1 IER3IP1 ACTR2 TSN FNTA CYBRD1 GMFB PTGES3 CORO1A HLA-B NDUFA5 TCOF1 GBP2 STBD1 DYNC1H1 IARS2 ITPA RPLP1 PCBD1 PAICS SGTA LETM1 HBA1 STAM SYNM LAMP1 OXCT1 YWHAE AHCYL1 HNRNPA3 PREP PHB2 LEMD2 LPP TMSB10 ATP6V1E1 RPL8 RPS13 TNS2 TNFAIP8 CNN2 SH3BGRL3 DDI2 FGB DNPEP PSMC1 CAP1 FLII HIBCH PRMT5 SH3KBP1 PDXK SLC2A1 GSTT1 APEX1 IMPA1 HNMT CCT8 RAB1A OTUB1 APOF GLOD4 PNPLA2 LANCL1 CFH CPPED1 HDGF RSU1 KANK4 PPP2R2A ADH5 CAPZA2 STIP1 APOM ENSA GPX4 BTF3 AQP1 DHRS7 KCTD12 DDOST MAT2B OLFML3 COMMD4 CFB DHX9 PCK2 MLEC COX5A BCKDHA TOLLIP CLTB PPP1R12C GLYAT ITIH2 PAK2 RPL6 PSMA4 C8A LAMTOR2 NDUFS8 BPGM SNF8 PHLDB1 PDIA3 NIT2 PTGDS VPS26A RPN2 CCT6A SUMF2 U2AF2 PSMB2 HSPB7 ADIPOQ TST DBNL PFKL EPB41L3 FLOT1 HEBP2 RPS4X PGK1 THUMPD1 PDLIM7 ADA ITIH1 PFKP SAA4 ATP5PB ALDH1L1 DNAH17 REXO2 ACOT1 RAB2A DLAT NNMT VTA1 ISOC2 CAST EPB41L2 CCS G6PD PPIB SERPINF2 PSMB3 ALDOC HSPA12A TXN GATD3 THY1 PSMD14 ILK UGP2 PPA2 GSTM3 MDH2 DNPH1 ANXA11 ALDH1A1 RPS15A UTRN MYH9 DCTN3 ELOVL1 PCBP2 CRYL1 OLFML1 CYC1 BGN DEK USP5 KPNA6 TXNDC17 HPRT1 ECHDC1 CPNE3 IFI16 HSPD1 NAGA AGRN NANS BUB3 SORBS3 TUBB4B IQGAP2 HNRNPA2B1 PSME1 DPY30 LASP1 CRKL ENOPH1 COX5B RANGAP1 KIF5B FBLN1 RFTN1 PBXIP1 TGM2 PIN1 CD68 LTA4H TPM4 PODXL GFPT1 MYO1C CFL2 EIF6 SLC19A3 AP2B1 PSMD6 GNAI3 C9 HSD17B10 SERPINA6 EHD2 TACC2 RPL17 STXBP1 DCXR CAPNS1 CPA3 IMMT COPS5 COPS3 AKAP12 GCHFR AP2A1 POGLUT3 PURA RAB14 SUCLG2 SOD3 IPO7 UBXN1 ITGAV GNB1 SNRPD3 ARF4 TMED2 HDHD2 SNAP23 SRI ENO1 DNAJA1 NPTN SCIN ARL6IP5 VDAC1 APEH VARS1 ALDH1A2 PRKAR1A BST2 MIEN1 PCBP1 DYNLL1 ACSL3 CENPE NDUFB10 CD14 PTGIS MAP1B BCL2L13 PGM1 GMFG GALK1 PSMD9 DHRS1 CASP1 S100A9 AHNAK GPNMB CRYAB STX12 ABCA8 ITIH4 PNPO PYM1 USP14 GNPDA1 KMT2A PAFAH1B1 TPPP3 SEC23A NEGR1 SPON1 TKT PDLIM3 AHSP FLNA UBXN4 ERLIN1 LMNA ACSS2 EIF4A2 VDAC3 UQCRB EIF3K COPS4 COPS8 PSMD3 TRARG1 DNAH2 STOML2 HNRNPM TNXB RALA NUDT5 SUCLA2 NUTF2 MECP2 PFAS CPN1 MPP1 CALB2 CSE1L ACOT13 IQGAP1 NT5C SRSF1 RCN1 HSDL2 BTF3L4 LMAN2 STOM EMILIN1 VAPA RNPEP PSMA7 GNAI2 MVP ACACB OPLAH PFDN1 FLNB SORBS2 H4C1 DDX17 TNS1 HP1BP3 TES ITGA1 SERPINF1 SYNCRIP SH3GL1 HADHB LXN EPB42 FUBP1 RPL13 MSN MDH1 HNRNPH1 TLN2 RPL4 ACTR3 AKR1B1 NME1 MTHFD1 CAVIN3 ADK EIF3A GYG1 S100A10 PDLIM1 SERPINA7 PABPC1 CALR NDUFS1 TMED9 ATP2A2 EEF1B2 PTGR2 ESYT2 RPSA CACNA2D1 XPO1 PTGR1 ALYREF PYGM PSMA5 RPL23 SSR1 H1-10 ACAT1 OGDH LRP1 HGS CLIC4 ZNHIT3 SH3D19 DHX15 AP1B1 NDUFV1 UCHL1 C1RL RPS16 CNTRL UBE2K ATIC MICOS13 MSLN PSMC2 SNRPA1 ATP5F1B GPI SURF4 PFDN5 ALB TANGO2 ECH1 C6 RPL24 ASS1 LRRC59 DMTN ABHD10 CSRP1 XPNPEP1 TFG IDH2 ARCN1 NIPSNAP3A PSMD11 CST3 AARS1 PRELP IRF2BP2 PCMT1 NQO2 SLIRP HLA-DPA1 ARHGEF10 GNAQ AP3D1 PARVA MGLL LAMTOR1 ISG15 GSTM2 APOC1 AGT IVD CDC42EP4 HYI PON1 PROS1 RNASET2 GMPPB RHOC DNMT3A TMSB4X GLRX BSG MRC2 C7 HSP90B1 SELENBP1 C2 RPS3 PGLYRP2 CYB5R3 LCP1 LSP1 PYCARD GALE FSTL1 EIF2S2 MYLK CRIP1 H1-2 COX7A1 PUF60 OSBP NAPRT JCHAIN CYB5A DNAH5 SERPINB6 HYDIN RPL12 TM7SF2 GYS1 VPS35 PPM1A GPX3 CDV3 FABP3 QNG1 ESYT1 LIMCH1 YBX3 SPTA1 GRPEL1 EMILIN2 TECR ARPC1B NDUFA12 LGALS3 ATG3 RPS7 CD81 PPP1R1B RPL5 LMAN1 ITSN1 RAN FYCO1 SERPIND1 RPL10A PSMC3 HNRNPK ACTN4 NTM YAP1 GAA C8B SLC25A1 ACP1 TMOD1 NSF RPS14 TMED10 NID2 STRAP CTTN FBP1 MTAP CPVL NES PSMA1 CAAP1 HPR S100A4 PROCR PLTP COBLL1 SAR1A NACA RPS25 BTD PTBP1 HYOU1 ATP6V1A ALDH6A1 DDX1 SLC44A2 ATP5MK SNRNP70 PCYOX1 SNRPD1 AZGP1 CAB39 PRPF19 PITHD1 MUSTN1 PLXDC2 QKI PTPN11 SNX12 RPL3 HADH SAR1B L3HYPDH TARS1 RPS5 TPM3 TMEM109 MGST1 TUBA1B BASP1 CLEC3B PSMB1 GPX1 PEPD RBPMS NAE1 ADPRS GNB2 ENO2 PSAT1 OSTF1 HNRNPU EWSR1 PDIA6 LDHB RMDN3 ARHGEF7 BANF1 PBDC1 UQCRC2 TBCA ALDH5A1 TLN1 RAB7A AHCY PPBP COX7A2 STAU1 DUT PANK4 SNCA NDUFAB1 LMCD1 CD63 CD36 ACADSB CES1 PAIP1 RPL23A SDHA MAPK3 RPS17 AIMP2 CAPN2 VAT1 PARP1 HSP90AB1 ARL3 COL4A1 SRM IDH3G ARRB1 ANXA6 TXNDC12 ARPC5L RBP7 GLO1 RO60 ELOC DYNLL2 PDCD6IP PSMD1 AFDN SERPINA4 FBLN5 F13A1 CNN1 EFNB1 HINT1 CUTA PLP2 AK1 GRN GSR ERAP1 RPS6 HP TRMT112 UBQLN1 DDAH2 CNN3 CHCHD3 PRKRA PCOLCE MAP7D1 ABLIM1 FTL TUFM SF3B2 FHL1 TGFBI PITPNA TRIP6 ALDH9A1 NIPSNAP2 RAB5A DLD FN1 NDUFV2 TCEA1 IL16 COPS9 C1R DYNC1I2 ILF2 CALU FBN1 BIN1 STAB1 SLC25A6 PLIN3 NAP1L1 RBBP4 PTMS DFFA PDLIM5 B2M CARS1 NUCB1 CHMP5 RAB10 RPS19 TMT1A PARK7 MPI ABCF1 FGA SKIC8 CLIC1 DNAJB1 SNX3 SPTAN1 GPD1 SCRN2 CBR1 EPHX1 LAMTOR5 UBE2L3 MAP2K2 ARF5 ERP44 DNM1L VWF PSMC6 CHMP6 SH3BGRL PTMA GGT5 RBMX HAAO ANKFY1 SUGT1 ANPEP EIF4A1 ALDH7A1 ESD MRGPRF ANXA3 POR REEP5 ELAVL1 PPM1F ACSL1 DCTN2 SLC25A3 COPS7A IDH3B COPG1 YWHAZ FERMT2 CUL2 QDPR CD44 KTN1 YWHAG STAT5B LAMB1 PSMA3
